Paper: PMC12501315
Source: Rummagene, which extracts columns of genes from supplementary tables. Genes are given as human symbols even where the study used another organism, and not in the table's order.

Column: 41418_2025_1504_MOESM1_ESM.docx-3-ELISA_details
Genes (6): ELANE, IL17A, IL6, MPO, S100A8, S100A9
